Paper: PMC3496134
Source: Rummagene, which extracts columns of genes from supplementary tables. Genes are given as human symbols even where the study used another organism, and not in the table's order.

Column: bcr3101.nxml--Associated_genes
Caption: (r2 < 0.8) if multiple SNPs can be found at the same region. Overall, **1**  Association of breast cancer risk with 15 SNPs selected from previous GWAS study in the Testing SetTNP1, IGFBP5,IGFBP2SLC4A7MAP3K1UnknownMRPS30ECHDC1, RNF146ESR1, C6orf97FGFR2LSP1TNRC9COX11
Genes (7): COX11, FGFR2, LSP1, MAP3K1, MRPS30, SLC4A7, TOX3

Column: bcr3101.pdf-1-Associated_genes
Genes (8): COX11, FGFR2, IGFBP2, LSP1, MAP3K1, MRPS30, SLC4A7, TOX3
